Paper: PMC7419603
Source: Rummagene, which extracts columns of genes from supplementary tables. Genes are given as human symbols even where the study used another organism, and not in the table's order.

Column: Table_1.DOC-0-Gene_symbol
Caption: human beta-actin as internal reference following the 2-ΔΔCT method. Primer sequences are provided in **Supplementary Table S1**  Click here for additional data file
Genes (29): IL2RG CSRNP1 TFRC IER2 SLC39A9 OASL IFIT3 IGFBP3 AKAP12 DUSP3 ZNF185 KCTD20 FOLR1 IFIT2 SNRPD2 IFI6 UBFD1 KCTD11 ZNF146 EDN2 IFI44 IFIT1 TIMM8B LOX PITPNB DUSP5 APOL2 SLC6A6 DUSP1

Column: Table_3.XLSX-summary-gene_id
Caption: good consistency between replicates. The complete list of all 195 genes is shown in **Supplementary Table S3**  Click here for additional data file
Genes (142): LOX AKAP12 LRRC15 NUDT16 RASSF8 MARCHF3 SLC43A3 DUSP3 COL13A1 GALNT16 GDPGP1 RTL5 C1orf21 ORAI3 LAPTM5 C5orf24 KCTD20 HSH2D GOLGA8N ATP2C2 TMBIM1 IFIT3 PLA2G4D KCTD11 KCNQ4 COL5A3 TIMM8B ZNF664 ZNF146 DUSP1 IFI44 CALML4 CLIP4 PORCN MAFB UMAD1 SLC6A6 TGFBI GPR78 IFIH1 IL2RG ZC3H11A EDN2 SEMA7A P2RY2 PDP2 SSPN SAMD9L HES2 SYTL5 GPR160 ATP6V0A4 CEMIP PSG11 HSPA6 IFIT1 NRIP3 ARHGAP31 SCNN1B ZNF185 BIVM-ERCC5 LCA5L DUSP5 IFIT2 SLC39A9 RIGI PPP2R2C TAF11L11 LOC102724560 CASP14 UBFD1 PEDS1-UBE2V1 SNAI2 IER2 DDX60 ITPRIP EGR1 GEN1 COL9A3 DNAH17 ZNF672 GRPEL2 IL1B APOL2 ITGAX ERV3-1 IGFBP3 B3GNT4 NDUFC2-KCTD14 PCP2 SPNS2 PARP9 OASL ERC1 CSRNP1 SLC17A7 ALOXE3 KDM7A ARMCX5 STEAP3 UGT1A1 FOLR1 FZD8 PPP1R14C ZBTB38 CRISPLD2 MEFV TREM1 ABHD12B PRSS8 PRELID2 BTN3A3 RBM47 SNRPD2 UBE2L6 ZNF160 HSPA1A AMPD3 PITPNB PDK3 S100A9 C2orf92 IFI6 DNER MDM4 NPPB RGS2 ZNF778 ZSWIM9 PPM1L ZNF618 NKD2 ATF7-NPFF TTPAL ITGB3 MEOX1 SPTB MAD1L1 TFRC PRRG1 TBXA2R ARG2

Column: Table_3.XLSX-summary-gene_name
Caption: good consistency between replicates. The complete list of all 195 genes is shown in **Supplementary Table S3**  Click here for additional data file
Genes (142): BTN3A3 PRELID2 S100A9 MAD1L1 PSG11 PDP2 PORCN HSH2D ZNF185 GPR78 UGT1A1 CASP14 HSPA6 AKAP12 UMAD1 LOX ITPRIP DNAH17 PEDS1-UBE2V1 TREM1 EGR1 BIVM-ERCC5 RASSF8 GRPEL2 KCNQ4 CALML4 CRISPLD2 ARMCX5 PDK3 OASL SAMD9L UBFD1 PPM1L GEN1 FOLR1 FZD8 SCNN1B DNER TIMM8B AMPD3 SLC43A3 IL2RG ZNF672 TMBIM1 ZNF778 SEMA7A PPP1R14C KDM7A ATP2C2 ORAI3 ZNF146 CLIP4 IER2 PARP9 ZNF160 LCA5L MEOX1 DDX60 KCTD11 ARHGAP31 DUSP5 ATP6V0A4 IFIT2 ARG2 P2RY2 SSPN SPTB NUDT16 RIGI GDPGP1 TGFBI COL5A3 NKD2 IGFBP3 STEAP3 SNAI2 PRRG1 SLC6A6 EDN2 IFIT3 NRIP3 RBM47 IFIH1 ZNF618 TTPAL PRSS8 B3GNT4 C1orf21 PCP2 IFIT1 UBE2L6 ITGAX ALOXE3 DUSP3 MARCHF3 ZC3H11A ERV3-1 COL13A1 TAF11L11 SNRPD2 RTL5 IL1B PPP2R2C TFRC C2orf92 IFI44 SLC39A9 MDM4 GGT1 RGS2 ZBTB38 LAPTM5 APOL2 DUSP1 HFE ITGB3 GOLGA8N ERC1 IFI6 ABHD12B C5orf24 HES2 NDUFC2-KCTD14 HSPA1A SLC17A7 NPPB ZSWIM9 GALNT16 LRRC15 TBXA2R ZNF664 PLA2G4D GPR160 MAFB COL9A3 CEMIP ATF7 PITPNB MEFV KCTD20 CSRNP1 SYTL5

Column: fgene-11-00819.nxml--Gene_name
Caption: or at least one group of samples was >10 were selected for further analyses (**Table 1**)  Selected 31 differentially expressed genes with high expression abundance in HPV16 E7-transfected NHEKsAC006064KCTD20SLC6A6KCTD11IGFBP3TFRCSNRPD2H19ZNF185AC090498DUSP5RPL13AP20DUSP1IER2LOXEDN2FOLR1AP001453AKAP12HSPA1AZNF146ZNF664CSRNP1IL2RGDUSP3PITPNBAPOL2UBFD1SLC39A9IFIT3TIMM8BIFI44IFIT1OASLIFIT2IFI6
Genes (31): CSRNP1 IFIT1 ZNF185 APOL2 OASL IFI6 FOLR1 IFI44 DUSP1 EDN2 AKAP12 KCTD11 ZNF146 TFRC IGFBP3 TIMM8B SNRPD2 DUSP3 ZNF664 IER2 SLC39A9 HSPA1A KCTD20 IFIT3 IL2RG UBFD1 LOX SLC6A6 DUSP5 IFIT2 PITPNB
